Paper: PMC8434726
Source: Rummagene, which extracts columns of genes from supplementary tables. Genes are given as human symbols even where the study used another organism, and not in the table's order.

Column: 12957_2021_Article_2387.nxml--mRNA
Caption: signature (Fig. 2B, C). The coefficients for each risk genes are shown in Table **3**  Each gene of the thirteen-mRNA signatureBRD4BRD7BTG1CCR7DAXXDDX3XEGR2FLT3IKZF3JAK1MAXNFKBIAUBE2A
Genes (13): BRD4 BRD7 BTG1 CCR7 DAXX DDX3X EGR2 FLT3 IKZF3 JAK1 MAX NFKBIA UBE2A
